Paper: PMC9391397 (part 7 of 10)
Gene lists read by software from the paper's tables and supplementary files (Rummagene). Names were converted to human gene symbols, whatever the organism studied; row order is not kept.

Column: 41536_2022_237_MOESM11_ESM.xlsx-Fibroblasts_3-gene
Caption: For scRNAseq analysis, we performed enzymatic dissociation of 9**4**  Supplementary data 4
Genes (708): YWHAQ, BMP6, PEBP4, MTX2, LAMC1, AKR1B1, JAM3, CDK2AP1, SH3D19, NFIA, CCN4, FSTL1, HYOU1, HSPA2, PPFIBP1, VEGFA, RPS23, LIMD2, LRRN4, TOM1L1, RPS19, RPL27A, WNT5A, CHMP4B, EEF1D, NCOR2, RPL7, ARL1, EPRS1, CKAP4, SRSF6, BCHE, SPCS3, NDRG1, RPL6, FUS, UBB, FAT4, RPS28, DUSP26, DKK3, SLC2A1, CPE, ZFPM2, VIM, TSC22D1, SRGAP1, PDIA3, RBP5, ILK, AEBP1, PELO, MMP16, RALGAPA1, REV3L, S100A10, MPPED1, TGFB3, CHURC1, SNAI1, TIAM1, BASP1, ADAM12, RASSF1, PPFIBP2, NCAM1, FKBP3, WLS, EIF5B, ADAMTS3, DNAJA4, FHL3, CAPN11, P3H4, TM9SF3, COX6C, HIC1, SURF4, RPL12, RPLP2, RPS16, CREB3L2, GATA5, PFN2, CYBA, HNRNPA3, RPS25, HOXB5, BICD2, SFRP1, ATOX1, NELL2, TCF21, RCSD1, ZCCHC24, CALM1, ENG, RAI14, COLEC11, SEC13, ANKRD13D, ADAMTS5, CNPY3, CYP1B1, YBX1, GULP1, RPL36, GAPDH, LTBP1, NAXE, PLIN4, LDHA, DLC1, RPS12, POGLUT2, BAMBI, UBA52, INPP5A, LMO4, IQGAP2, ENO1, SEC61A1, RPL18A, SDCBP, KLF6, PRKAR1A, S100A6, NOTCH2, COPA, IGFBP7, ENPP6, OAF, RELN, SMAP1, TXNDC17, SCD5, NDUFB2, MAT2B, CCDC80, CRISPLD1, NUCLEOLIN, ZNF423, GM2A, RPN1, FZD1, ITGA8, SPON1, DCN, HIPK2, LPAR1, GEM, ATRX, TMEM50A, RPS20, DHRS3, CIAO2B, HHIP, WNT4, ARF4, SLC25A6, BMP5, TPM1, AGRN, TNS1, RPL31, STOM, MDK, GPX8, CDH11, RPL27, RPS7, HSD17B4, COL4A1, PHLDB2, SEC31A, LEPROT, GSN, RPL15, RPL22L1, EIF3H, PLEKHA5, NPM1, NME2, HVCN1, ARHGAP17, RPS13, BTF3L4, CNMD, FERMT2, CDK6, TPM3, VSTM4, VAPA, PRNP, HIF1A, TSPAN3, RPL39L, OST4, RPL21, ZFPM1, RPS26, BAG3, RPL26L1, COL6A2, RARRES2, PPIB, ROBO1, MXRA8, CALD1, SMARCE1, DPYSL3, APCDD1L, MYL4, ZEB2, HDGFL3, HNRNPR, PDLIM7, LAMB1, MFAP2, CERCAM, ANKRD50, PCDHGC3, CCNI, RBBP6, HAND2, PLOD2, MAST4, RCN2, RPL35A, LASP1, HERC2, IQGAP1, CD164L2, PIEZO2, PLOD1, ZBTB1, RBMXL1, EEF1B2, CCND1, NFIB, GPR162, ADAMTS9, PTBP1, PLPP1, NDUFB5, MAP1B, PPIA, SSR2, MMP2, HSP90B1, TUBA1A, SEPTIN9, WAS, TOMM7, CHST15, HSPB9, HMGN4, TWIST2, ADAMTS1, RHOA, SAV1, ITGB1, ALDOC, PNRC1, TBL1XR1, COL1A1, RAB2A, NRIP1, KTN1, MANF, SETBP1, TMEM167A, PPFIA1, TMEM100, S100A11, FKBP1B, COL14A1, TOMM6, KIF1B, WSB1, AKAP9, JUN, RPL23, GSTM3, GATA4, IL33R, COLEC10, PSMD1, RPL9, MARCKSL1, EDNRA, RPL35, SNTA1, MBNL2, LMAN1L, WBP1, PLXNA4, IPO7, RGS2, SRPRA, UBE2E2, RPL37A, RAB11FIP2, NDUFS5, HSP90AB1, DSTN, RPS3A, TMEM65, AMIGO2, SSR1, ZNF711, EEF1A1, MRPL43, LHFPL6, HNRNPA1, RTN4, RPL5, GOLIM4, ACTN1, OTUB1, FBN1, FKBP14, WSB2, SEC61B, SEMA5A, OTUD6A, TXNDC5, RPL11, MRPS14, COL5A1, TMEM263, RPL24, DPYSL2, CTDSPL, TIMM13, BAZ2B, COL3A1, GSK3B, CEP170, CRELD1, PTTG1IP, METRNL, ANTXRL, TPRG1L, RPL8, INHBA, STAU2, BCCIP, OLFML3, JUP, MAP2K5, FOS, OLFM1, KDELR2, RAP1B, SDK2, PLXNB2, COL5A2, RAB1B, SMO, SERP1, CPXM1, RPL34, LRRC17, PPP1R9B, RRAD, RPL17, SIKE1, MYL9, THBS1, RPS6, P4HB, EIF4H, SYT11, DAB1, PPP1CC, NR4A3, ATF3, ACTR1A, FZD4, NAV3, KPNA3, NET1, MMD, PGRMC1, GPX7, PARP16, RPS24, METTL24, HINT2, RPS17, SSR3, MT-ND3, TMEM61, GDI1, FREM1, CLN6, FAU, ZNF593, ANKRD39, ROBO2, EIF3F, CALM2, CA10, FARP1, EIF4EBP2, NDUFC2, ECRG4, CTSV, AP3S2, NDFIP1, COL6A1, RPS14, NFIX, RBM3, NR2F2, CRELD2, UBQLN4, METTL9, CTSK, ACTB, HK1, RSU1, F3, SEC11A, PXDN, DSP, ILF2, TBL1X, RPL32, ZC3H13, ST3GAL1, RPN2, MYL12A, RTKN, P4HA1, SH3PXD2A, RPL10A, TXN, KCNJ8, RPS3, ITGA9, RPL14, RPL7A, HM13, CFD, WASL, TGFBR3, PDIA4, SMAD6, CDC42, LUM, ALCAM, RAB5A, TBC1D12, RPL37, COPB2, HDLBP, GNG2, PTPRG, C7, MGP, CTBP2, STMN1, SEMA6A, BTG2, IFNGR2, H3-3B, RPS27A, DUSP7, TSPAN6, VAPB, RFTN1, DAD1, ZNF644, SLC38A2, SOX11, VDAC2, IDH2, FKBP9, UST, FGFR3, FAM107B, ID2, DNAJC3, MAP1A, GATA6, NFASC, HDAC4, MYH9, CAPZA2, HDDC2, ZFHX3, RAB6A, DBN1, PHLDA2, ADD1, SPTBN1, HSPA8, GPX3, ARL5B, ID3, H2AZ2, SEPTIN11, FGFR2, STAU1, CTNNB1, SETD5, SERPINH1, RPL13, MRPL13, RAB34, COQ8A, EHMT1, ROMO1, CTTN, MICOS10, ANGPTL4, COL8A1, RPS10, SRP14, TFPI, TRAM1L1, SMIM3, CDH4, PNISR, COX6A1, HSP90AA1, DES, MYH10, RPS8, DDOST, GLG1, GFRA1, ATP5ME, OGN, RDH10, PGK2, PLCXD3, RRBP1, SKI, TLN2, DYNC1H1, CIBAR1, CTSC, FUBP1, PPP1R17, TCF12, RPL30, CXCL12, FKBP11, ZNF207, GADD45A, MT-ND6, RUNX1T1, IDH1, KIF2A, BCL2, RPS29, AKAP12, BMP10, TAX1BP3, MATR3, RNH1, ZFAND3, POSTN, PLAC9, ROCK2, DCBLD2, ARCN1, NREP, EGFR, SYNE2, CISD2, EIF4A2, RPS4Y1, PIK3R1, PDIA6, PKLR, DUSP1, UGDH, CSRP1, CTBP1, KHDRBS3, MEX3A, EFNB1, KMT2E, AK1, RP2, TPI1, FNBP1L, RPS15, FBLN1, FNDC1, YWHAZ, NFIC, YIPF5, ENY2, ANXA6, ARHGDIB, CARHSP1, HS6ST1, P4HA2, NICOL1, GLI3, SEMA3D, EGR1, CBX3, DAB2, DAP, RPS2, PRDX4, PTK7, RPL38, SYNPO2, COX7C, EVI5, ZNF326, CCND2, SERINC1, SEMA3F, RPL3, PIN4, ZNF703, CNN3, LAMA5, SERPINE2, COPG1, ERP29, XPA, AFAP1, RPS27, HNRNPH3, SPARC, QPCTL, EIF4G2, FYN, MAPK4, CST3, CREBBP, TRIO, CELF2, RPS21, MYH11, HSPA5, TAF15, BMP4, IL13RA2, BOC, ACBD3, ARF1, PDE5A, DDX5, TMSB15B, TNFRSF19, ATP5MJ, RPL36AL, ANXA5, CRTAP, SYNE1, HDAC2, COL6A3, COL1A2, NCOA3, TWIST1, GLO1, RFTN2, RSPO3, RPL29, RHOB, PPIC, SMOC2, PFDN6, ALDH1A3, CLMP, PDIA5, RPL22, TMED2, MSN, NPY2R, RND3, ST6GALNAC4, ECM2, ARPC5, CDC42BPA, CROT, HSPB1, GMPPB, RHOU, SEC61G, SDC2, CCDC88A, TCF7L2, NUCB2, MYLK, NBL1, TIMP2, RHOQ, LAPTM4A, CD99, LUC7L3, CCN1, OSBPL5, PEPD, GCHFR, UBE2D2, DMD, TTYH3

Column: 41536_2022_237_MOESM11_ESM.xlsx-Unknown-gene
Caption: For scRNAseq analysis, we performed enzymatic dissociation of 9**4**  Supplementary data 4
Genes (802): WDR5B, SNX32, RTF1, MRPL19, DKC1, VEGFA, RPS23, CASK, SPECC1L, MAF, TCEA1, ILF3, CCND2, SRSF3, HNRNPA2B1, OPTC, GUCY1B1, VAPB, MDN1, GADD45A, SRSF6, RWDD3, EDNRA, PLEKHM2, VIP, ACTB, PDE3A, TPM1, DLL1, MAP2K1, RNF7, DLG1, NAIF1, ANK2, SBSPON, OAF, KLF6, ATP5PB, RARB, PSMB4, BAZ2B, SLC25A20, DYNC1H1, RPL18A, APP, NF1, COLEC12, EIF3B, BRD1, RAB12, DSTN, HSP90B1, CPNE8, AKR1B10, NCOR2, HIKESHI, PMEPA1, XYLT1, TMEM50A, LAMA1, UTP23, GNB1, CYGB, PRXL2A, NPNT, MRPS28, SAMM50, RNF13, EEF1D, EFEMP1, AGRN, ARGLU1, NID1, CD9, ACSF2, PHF14, ERH, DPP4, SLC25A6, BMI1, PSIP1, NONO, ANXA11, OAZ2, GSK3B, CALD1, THRAP3, RBMS3, MND1, CREBBP, COMMD2, AS3MT, FNDC3A, RSU1, IGFBP7, HMGA2, TFG, PCNA, ECH1, RPL14, GPR20, HNRNPDL, VEGFC, RPL13, MCM5, P4HA3, LAP3, CRTAC1, RIC8B, ANGPT1, FAIM2, PTPRS, CTDSPL, RPL39L, B4GALT2, PTK7, RERE, RPL35, UBR7, BEND5, STON1, KMT2E, TMED3, NARS1, HP1BP3, CDK2AP1, CD47, KCNAB1, SDHD, MEX3A, F10, MYO1B, EPHA3, TMEM47, NT5DC3, RBMS1, HSP90AA1, CSNK1A1, GPX4, MCM6, PSMA1, TMEM123, ZMYND11, NOP58, TBC1D12, RPS13, MRPL13, ACADSB, TSHZ2, FGF10, ETS1, ANXA5, ARHGAP21, ATOX1, DDX5, SH2D6, ANKRD39, RPS24, RPL7, ARF6, ACBD7, H2AZ2, PPP1R9B, SNRPD3, PXDN, PRDX4, LUC7L3, NXT2, PPP1CC, TIMMDC1, ZNF711, RPS4Y1, HNRNPD, CUX1, PDIA6, RPN2, SOX5, ARVCF, TPM2, RPS11, PPIB, PLOD2, NUMB, SLC25A4, TOP2B, DACH1, LCLAT1, SLK, NOP56, RPS25, FUBP3, PPP1R12A, MATR3, DNAAF9, EIF4EBP2, VLDLR, SFPQ, RSF1, ISLR, STMN1, ARID1B, NRXN3, PPID, CDH2, FBN1, MT-CO3, ALYREF, GDI1, LIMS1, FKBP9, EEF2, HNRNPA1, CACNA2D1, PCDH18, GPM6B, TSC22D4, PDS5B, PPP1CA, B3GALT2, RPL30, AIF1L, CD81, NKX2-5, ABCB8, CLNS1A, CTSK, RPL8, PSMC6, KLHL36, ADGRL2, GPX8, CNMD, ZNF644, UBB, SERBP1, GSDME, ITGAV, EFNB1, ECM2, MRPL9, ARL3, ERC1, SET, MTF2, RPL19, MYLIP, CARMIL1, ADH4, RPL15, MRPL17, TMX3, NPM1, CALM1, NCK1, DENND2B, FGD3, ZNF385B, RPL24, ANP32B, RAB1B, SVEP1, ATP5F1B, EVI5, MT-ATP6, NR2F2, CCDC50, CSRP2, ILK, PLOD1, RPL3, ADAMTS17, TIPARP, NWD1, FZD1, QSER1, TXNDC17, SLC30A8, H3-3B, ADAMTS1, CCT5, IRF2BPL, CLDND1, LMOD1, RRS1, ARPC2, CSTB, CSNK1E, MPP1, PSMG3, GTF3A, GPC1, CCND1, ASAP2, GRID1, ARTN, ANTXRL, NFIA, BICD2, CEP131, RPS7, RPL17, TIPE3, ZAR1L, SNRNP25, TMTC2, CRMP1, SH3BGRL, SPRED1, ENPP2, YWHAZ, LRRC17, RFC1, GNAI3, PXYLP1, PHIP, SCN9A, TRIP11, CADM2, CHRM4, PTN, RCN2, PARD3B, RAB3GAP1, RBPMS2, LIFR, HSPB1, RPS19, UROC1, MEF2A, BCHE, C1QBP, MBNL3, YBX1, HSPB9, TCF7L2, NDUFS5, IL11RA, BMP4, P2RX1, ACAA2, SMO, SYNE2, RPL23, PNISR, ECRG4, MYH9, NUDT21, MDK, ABHD14B, EIF3E, CYP26A1, ABCC8, LBH, IPO7, TRIM8, PREX2, PRKAR1A, SVIL, JPH1, PDZRN4, CLMP, TM9SF3, PDIA3, DCN, BAG3, RPS3A, MICU1, SERPINE2, PARP1, CDC42BPA, CTNNA2, FHL2, TMSB4X, COTL1, DUSP1, RBMXL1, DNAJB4, SKAP2, SEPTIN11, DNPEP, COMMD3, ITGB1, H3-5, DHX29, SNRPN, ETV5, SLIT1, ETFA, SGPL1, BZW2, ITIH5, MRTFA, TMEM237, RAB11FIP2, SYNCRIP, TSPO, MED9, STAU2, DYNLT3, ARPP21, SHISA2, ACAP2, UBTF, HSPA2, CAPZA2, HPSE2, CREB3L2, WFDC1, NDUFS7, SCUBE1, KDELR2, HNRNPA3, ARHGAP5, GOLIM4, G0S2, NASP, SEMA6D, MAML2, SOX11, PALD1, RPL31, BTBD10, JAM3, RPL21, LIMA1, EGFR, RPL11, FUS, HMGB3, NCAM1, CNN2, ITGA4, TWSG1, RASL11A, PTPRG, BIN1, SNU13, NOTCH2, TMEM65, NAP1L1, BNIP1, BCL2, SKI, EEF1B2, SLC40A1, LARP7, ZNF207, DCTN3, CBX3, ROBO2, LASP1, HTRA1, RPL27A, RHOA, CD200, CKAP4, EIF2S3, ATOH8, EIF3M, HMGN4, RAI14, RALBP1, CCN1, SACS, FRMPD4, KAZALD1, LRMDA, TMEM167A, RAD21, LIMD2, EIF6, VAPA, DAB1, ATP5F1C, ADAMTS3, SEMA5A, WDR86, AKAP1, MEIS1, TMED2, RPL7L1, DIPK1C, ESD, COX6A1, AP3S2, CNOT6, PRDM11, SMAP1, MICU3, KALRN, ANK3, SHISAL1, RPS10, RPS14, YAP1, ILF2, GUCY1A1, FUBP1, SULF2, TMEM100, ITGA8, SMAD5, MARCKS, ANKRD10, NCKAP1, ZEB2, SPEN, ASF1A, EIF3L, EEF2K, DPYSL3, ARID4A, TNS3, VCAN, IL1RAP, CSRP1, SPOCK3, TMOD3, NELL2, KHDRBS1, CD164L2, MSRA, MBTD1, CFD, MBNL2, RPS8, CCNI, HNRNPU, KITLG, SYT11, CPNE1, ACADL, SRSF11, ALDH1A3, ID2, RPS2, EIF2S1, COL8A1, CHCHD3, CLIC3, C5orf24, DTD2, MACROH2A1, CDC5L, RPLP0, EIF3A, AFAP1, SYNE1, ZNF608, SRSF7, RBM10, GFRA1, EIF3G, TIMM13, NUCB2, TEAD3, RPS6, FGF18, RPIA, RPL9, COMMD7, IPO13, HADH, MCFD2, USP6NL, ARSJ, DNAJA4, FERMT2, SNX1, GOLM2, SELENBP1, CNPY3, TSC22D1, PEBP1, FAM53A, SEPTIN9, TLX1, SDCBP, PHACTR1, MAPRE2, MYLK, GFRA4, CFAP20, TSN, MAP2K5, LANCL3, SMARCC1, ETV1, IGF1R, EVL, SMARCA2, PELO, LUZP1, SIKE1, EHBP1, ENAH, NRXN1, SRSF2, INAFM2, YWHAQ, GTPBP4, FAM3C, DAAM2, EGFL7, GJA1, FGF12, HNRNPM, FGFRL1, CTBP2, NPC2, RACK1, NME2, MMP2, SPHKAP, ANGPTL4, MSTN, KCND2, TIMP3, RPL27, DHRS4, CTBP1, HMGB1, NUBPL, HNRNPH2, LYN, TPRG1L, SUMO2, RPL35A, EIF3H, YTHDC1, CXCL12, RPS16, COMMD4, BBX, RAB6A, AFDN, PTPN11, SPPL2A, SS18, KIF1B, LUM, TCF3, RPL6, FAM162A, KIF25, FER, KHDRBS3, ANPEP, HPS1, SLIT3, TLN1, TOMM22, JUN, RPS15, UGDH, CROT, ZBTB1, SYT1, ITPR2, PTPRK, CD24, RGS9BP, TMED7, ITM2C, GSR, EIF3F, NR2C2, RPS17, UBE2K, RPL32, RPS27A, ATRX, PDZRN3, DNAJA1, MBOAT2, PUM1, RRP1B, FSTL4, ADNP, SF3B5, DMD, EDNRB, ACVR1, LDB2, SRPX, FSTL1, RASGEF1B, DES, DNAJC9, PDE5A, ECHDC3, EIF3D, SIVA1, RPS3, RPL7A, MTSS2, LPAR1, GDPD2, HNRNPH3, PTRH2, SRSF4, PTBP1, SERTM1, RPL4, FKBP14, CAST, FBLN5, ANTXR2, RPL10A, NDFIP1, ATP1B1, ST3GAL3, COL5A2, MCU, SMC3, RBP5, PMP22, FARP1, PHF21A, AKR1B1, RPS20, MT-CO2, WASL, INKA2, PCBD1, TFDP2, PDLIM1, NUDT16L1, CTNNAL1, ROCK2, WDR74, ATP2B4, PHLDB2, PHF20, ADD1, IDH2, GALNT1, MCM2, KIAA1217, NDST4, MYO6, CDC42, NFIX, NKX2-3, HSBP1, IQGAP1, GSTM3, WT1, ZNF503, TGFBR3, MOB2, MAFA, SNRPD1, MRTO4, EPS15, TRA2B, COX6C, POLD3, EEF1A1, VWC2L, PSAT1, LMNA, EIF4A2, HNRNPR, DST, RBM3, ARID5B, NBEA, SGCG, ALDH7A1, FHOD3, TRIB2, PPIA, HES1, RAB30, HDAC2, UBE2E2, GUCY1A2, NUCKS1, RPSA2, PLXNB2, DUT, DIDO1, POMP, TCF21, LPL, CDK6, FGFR1, CTNNB1, MCRS1, TDRP, NUCLEOLIN, TSHZ3, ST3GAL1, HS6ST1, RPL5, FABP3, TGFB3, MID1IP1, XPO1, PTPRD, RPL12

Column: 41536_2022_237_MOESM11_ESM.xlsx-Pericytes-gene
Caption: For scRNAseq analysis, we performed enzymatic dissociation of 9**4**  Supplementary data 4
Genes (715): RPL9, ITGAV, AEBP1, CYBA, RGS2, TCF21, COLEC11, SPTBN1, CTHRC1, INIP, BCAP31, ARHGDIB, RPS3A, CALM2, KCNMB1, ENC1, PXDN, ARPC4, PPP1CA, LHFPL6, HTRA1, ARL3, LASP1, STAU2, GCHFR, KANK3, ETV5, ARHGDIA, STRN, PDGFRB, WDR1, SDCBP, TXNDC17, NCS1, GAS2, RAB11FIP2, PTPRG, DDX5, TRA2B, KCNB1, ALDH1A2, KIF5B, RPL7A, PCNA, RAP1GDS1, PHLDB2, GNG2, ADIPOQ, KLF12, PRKAR1A, EIF3F, PDGFA, GNLY, WBP1, ANKRD11, MAP2K5, ACOT13, RALGPS2, CCNI, SPRED1, PNRC1, ACTA2, TNMD, CNOT12, PDE6D, YBX1, TPM3, CBX3, MAP3K1, ARF1, CXCL12, ACTN1, COL6A1, INPP4B, GATA3, IPO5, SPCS3, RPS8, PRDX4, TGFB3, POSTN, AGRN, PHLDA2, RERGL, COPZ1, CARMIL1, COMMD2, CROT, RPL35A, MGP, CTSB, SEPTIN11, RHOA, UBTF, CYGB, COMMD8, PICALM, ROBO1, HDAC4, PDGFD, VCAN, DLG5, FOXC2, SIRT1, LFNG, COL4A2, HSPB9, CIAO2B, RPL10A, CCDC102B, LYPD1, HNRNPDL, CAPN11, STXBP6, DLC1, GEM, GRIA3, CAPZB, MSN, YWHAZ, RPL6, IPO7, COBLL1, CHMP6, MYH10, METRNL, THY1, PLEKHG1, CACNA2D1, COL6A3, NCKAP5, ARHGAP42, C1orf21, GUCY1B1, NOX4, GNG10, FBN1, UNC5B, TWIST2, KLF6, HSPG2, HSPB1, MIF, SMARCC1, KANK4, SEMA5B, SDC4, TGFB1I1, YWHAQ, ABCC9, EPS8, RELL1, YWHAH, ANO5, JUN, RPS23, NQO1, AP3S2, PTK7, RPS6, TLN1, HES1, CARHSP1, NOAZFP, BCL2L10, NAP1L1, MMP16, KMT2E, ID3, RHOB, SPECC1L, CBLN2, PIEZO2, CPM, TJP1, ECM2, LGALSL, PDIA3, HM13, FER, GPX3, ITGA9, CLINT1, TBX2, HNRNPH3, DCBLD2, MARCKS, HIC1, RBM3, RHOBTB1, BAZ2B, RGS4, TNFRSF21, ACTB, DSTN, ZFHX3, PCDHGC3, ETV6, LAMB1, SMO, H2AZ2, SLC2A1, FHL5, SF3B5, SKI, DUSP1, CTTN, NR2F2, AK1, DACH1, ILF3, PMEPA1, LAMA5, RPS26, HNRNPR, ARF4, HIF1A, COL6A2, COX5A, RARRES2, DKK3, FNDC1, COL12A1, NRIP1, NDUFB8, C1D, PALM2AKAP2, RGS5, CXXC5, KCNV1, RASSF1, GNB1, HOOK3, NOTCH1, MRTFA, SEMA5A, ST8SIA4, ARPC3, SCARA5, GDI1, SYBU, SUB1, TLE1, RPS2, ATF4, RAP1B, SRF, NR4A3, RYK, BTG1, SYNPO2, FARP1, AP1S2, NCOR2, PDLIM7, SET, HSP90AA1, VIM, CTBP1, GNAI2, IFNGR1, TMED3, AFAP1, COL4A1, CDC42BPA, HK1, DES, GNG5, FHL3, FUBP1, PELI3, TMEM131, SMARCA2, CSNK1A1, RPL18A, CEP170, CALM1, CLEC3B, NDUFB5, DSEL, HDAC2, UBE2N, RPS27, SMTN, CCND1, BCL2A1, ZEB1, DCN, CBY1, MYLK, GSN, MPDZ, ITM2B, CAPZA2, ZNF644, TPM2, SMAP1, ZEB2, PDE5A, MEX3A, THBS1, EEF1A1, SSR2, ALAS1, GPC4, EEF1D, ACTR3, ACVRL1, RAB2A, LIMD2, RERG, PPFIBP1, RPL22, P3H4, ELOVL5, EGFR, ANO1, PTBP1, ANTXRL, MYO9B, FZD4, RPL11, PLXNB2, MAPRE1, FNBP1, WASL, TTYH3, CFAP20, UBE2E2, PRRC2C, TMX3, BTG2, KCNJ8, ARAP3, RPL39L, MRPL43, ST6GALNAC4, INPP5A, RPS19, RPS24, TBL1X, EIF4EBP2, SLC25A5, ZCCHC24, FKBP9, RPL7, RASA3, IQGAP1, FN1, TCF15, EGR1, CCDC88A, COL22A1, MXRA8, SEPTIN2, MTUS1, TSC22D1, DNAJC9, IER3IP1, ARPC1B, CNN3, ETS1, MECOM, FERMT2, FKBP1A, RPL8, BBX, FAM107B, CRISPLD2, EIF1, HADH, NME2, NUCKS1, SLC38A2, TOP2B, UBB, INAFM2, ANXA5, SYNE2, FABP5, CDK5RAP1, ARHGEF12, MMP15, SMDT1, RAB1B, MYL4, TNS1, SERPINH1, TAGLN, GYPC, P4HA1, AXL, AKIRIN2, EIF4A2, RBPMS2, EMP2, RPL12, ITGA4, RACK1, LOXL2, GUCY1A1, NRK, HMGN4, EFHD1, PFN2, ARID1B, ADD3, TMEM50A, ATP6V1G1, SRPK1, C5orf24, MYO6, ANXA6, PCDH19, SYNCRIP, GPM6B, PSMA1, HSPA2, MYL12A, TMSB4X, PDLIM1, ADAMTS1, TNFRSF11B, SSBP1, TRIO, ANGPT2, TUBA1A, LAMC1, SLC6A6, SIK1, RPS11, COL5A1, TFPI, HSP90B1, CTNNB1, ARHGAP21, TMEM204, TLN2, S100A11, AGAP1, GSK3B, RAB10, SDC2, EMILIN2, MGAT3, FHL2, HOXA6, ADNP, CTSK, ENG, POGLUT2, CHMP4B, SRSF10, COPB2, PPP1R9B, PSMB4, CRTAP, RPS7, DCTN3, ATOX1, PSMA7, NFKBIZ, PCBD2, ARL5B, TIMP2, CTBP2, NIF3L1, NBL1, ANXA2, OSBPL5, EFR3A, EHD3, ATRX, TPP2, CDK6, CX3CL1, APOA1, ARID5B, RAB6A, PDS5B, KRAS, VAPA, MYO1B, BAG3, SSR1, RBPMS, PTPN9, EIF3A, SLC12A2, RCN2, ADAM9, ENY2, CKAP4, CORO1C, ZYX, MAP4K4, PLXDC2, ORAI3, PTEN, ARF6, BRD1, PPP1R12A, RILPL1, GSTM3, RAB15, RALBP1, STARD13, S100A10, PPIC, SLC25A6, ARPC5, ACTR2, COL5A2, LEPROT, STT3A, NDFIP1, MGAT5, ARPC1A, CRIP1, RPL13, TMED2, HNRNPA1, REM1, SNAI1, RHOQ, RPL14, COX6A1, GOLIM4, CORO2B, MAOA, EDNRA, RPL27, TEAD3, IFT54, TXNDC12, NOTCH2, MARK1, PRNP, TCERG1, SH3PXD2A, ITGA8, CMTM3, PPIB, PRKG1, GADD45B, ACAA2, DIXDC1, TPM1, LAMB2, THYN1, RPL24, ERH, IGFBP7, RTN4, FOS, CCN1, CREB3L2, RPS16, ITGB1, PEAK1, ARPC2, EBF1, PPIA, INPP5F, VSTM4, SUMO2, GJC3, PNN, FLNB, ATF3, MMP2, RPS15, FYN, BAHCC1, HEXB, RAMP3, SOX11, PDE3A, ACTR1A, DPYSL2, RAB34, ILK, RBFOX2, IQGAP2, TGFB1, OAZ2, SEPTIN8, WSB1, ARL13B, GUCY1A2, ROCK1, SNAPC5, XPO1, QPCT, RPL3, TGM2, AP2S1, CDH2, PDIA6, ANGPTL4, NF1, ATP5MC3, DAAM1, RSU1, PELO, HERPUD2, RALGAPA1, PEBP4, RPS17, GPC1, ID1, QSER1, DUSP10, ADAM10, GSTM2, LAMA4, MYH9, ZBTB1, TMSB15B, PPFIA1, SPARC, DYNC1H1, THRAP3, TENT5A, REV3L, CYFIP1, IFNGR2, GLO1, RFTN2, MARCKSL1, CALD1, CLIC4, LIMS1, NAP1L4, TPRG1L, NRP1, C1QTNF5, SERPINE2, ACTG2, MBNL3, PDCL3, DPYSL3, CNPY3, YAF2, MPRIP, CSRNP1, COLEC10, PLEKHA5, S1PR3, AIF1L, TCEA1, TRIB2, C1QBP, BOK, FSTL1, RPL17, P4HB, MEF2A, HSPA8, TIMP3, DAAM2, CTDSPL, PHEX, ROCK2, MYL9, NCK1, SEPTIN9, PPIG, APP, MRPS28, MACF1, EVI5, SYT11, OAZ1, EBF2, RPL19, VCL, RNF114, RAC1, HEYL, TMEM263, NDRG1, H3-3B, FAM3C, AKAP9, ACBD3, FUBP3, C1QTNF6, ST3GAL2, PSMA2, SNX1, HAPLN1, QPCTL, CD81, PSMB3, MCL1, MYL6, ANKRD39, ECRG4, CDC42BPB, PLOD1, EIF4G2, MFGE8, PCDH18, KDELR2, BZW2, RCSD1, PPP1R17, HES4, RPL15, EIF3M, CD63, EEF1B2, UTRN, SFPQ

Column: 41536_2022_237_MOESM11_ESM.xlsx-Smooth_muscle_cells-gene
Caption: For scRNAseq analysis, we performed enzymatic dissociation of 9**4**  Supplementary data 4
Genes (773): CKB, BZW2, FKBP11, COL8A1, MAOA, CALM2, COMMD2, SEPTIN2, SAE1, SMAD5, PGD, ATP5F1C, COLEC10, PSMA2, RBM3, MTFP1, NUDT21, DIXDC1, SDCBP, PCDH18, LBH, ENDOG, TMEM61, ITGAV, PPP1R3C, PTPN9, RPS15, ACTG2, TGFB2, ANKRD39, SLC25A5, MYDGF, ATP5F1B, DAP, HS6ST1, SEPTIN8, EDNRA, CLTB, RSU1, PHLDB2, ROCK1, SLC38A2, CAPRIN1, RAP1GDS1, SLC35C1, ABCC9, FHL3, PDCD10, PELO, ETV6, FXYD6, TUBB6, MRPL19, FAT1, CRTAP, PEAK1, HYPK, TIMM13, ALDH7A1, LAMB2, MAPRE2, SSB, EVI5, CDK2AP1, TCIM, WDR12, FNTA, TUBG1, LTBP2, LMOD1, CD200, KIF2A, CACNA1C, CNIH1, HEYL, RPL10A, TNS1, MAP1LC3B, TLN1, NDUFS7, SDC4, TMX3, SET, GSTM3, SCD, ADIPOQ, FARSA, ITGA4, SPCS3, MBTPS1, NDUFS3, ARPC1B, SYT11, CDK6, PICALM, CAND1, SMTN, TXNDC17, GNB1, FAM162A, PSMG3, MT-CYB, SMOC2, ITM2B, TMEM65, CAPZA2, COX7A2, MED21, GPC4, RPL7A, PELI3, IQGAP1, GRN, ARPC4, BMP5, DKK3, ST3GAL4, MANF, LMAN2, RHOBTB1, PDE6D, RPS13, HM13, MYL4, ANXA7, MMP2, GJA5, PALM2AKAP2, RAB6A, TEAD1, MYH11, TBL1X, SEC63, DCBLD2, PEBP1, CAPN11, TSC22D4, SLIT3, CD63, COL5A1, KANK3, ADAM9, ADAMTS1, CPE, LAMA4, INPP5B, TNNC2, SNRNP25, SERPINH1, PRRC2C, ATP5MC1, MICAL2, RPN1, ENAH, PLCE1, HMGB3, FKBP1A, GPR20, CAPZB, HSPH1, THY1, OAZ2, LTBP1, NOTCH2, DCN, AGPAT5, PPIC, ITFG1, ECRG4, SSR2, PCBD2, COX6A1, EPRS1, NSMCE3, ILK, GUCY1A2, TCEA2, IGFBP7, FERMT2, NPNT, ETS1, FARP1, PPP1R9B, MFGE8, RPL6, ANO1, HSP90B1, PFDN5, MAP3K1, STAU1, SPTBN1, CYCS, ID4, FAHD2A, EIF4A2, LAMA5, AGRN, MMP15, PPP1R12A, FSTL1, GOLIM4, RABEP1, SRSF7, CDC42SE2, LAMC1, SRF, FER, NDUFV1, DYNC1LI2, MALSU1, MSRB3, SNX3, ACTR3, MT-ND2, LMF2, DARS1, ARTN, RPN2, BDNF, LLPH, QPCTL, COQ9, RCSD1, LDLRAD4, LMO7, PSMB4, SLC25A4, NRP1, VAPB, CCT6A, ZFHX3, SLC2A1, ARHGAP24, COPE, UBE2E2, IGSF21, RAB2A, CYB5R1, HNRNPA1, CRISPLD2, MAP4K4, RPS28, RCAN3, SOX5, CORO1C, SETX, CD81, CLEC3B, TMEM131, SYNE2, ALAS1, FAM107B, RPS6KL1, UNC5C, TRIAP1, CDH13, CNIH4, IFT43, POMP, CDC42BPA, CREB3L2, ADAMTS15, IGF1R, MEF2C, PLSCR1, CLIC4, THYN1, TMED7, EGFR, TGM2, CDC42BPB, MAGOH, MT-ND5, PLOD2, KCNB1, CD99, NIPA2, ANGPTL2, NOTCH1, RPL12, BCL2L10, GUCY1A1, CACNA2D1, TMSB15B, DAD1, CYBA, LRRFIP1, IRAG1, FAM174A, TTLL7, SSR1, ARPP19, DAAM1, SRPK2, PDIA3, AMD1, IMPDH2, NELL2, RHOA, PDLIM1, STARD13, DIAPH2, AZIN2, VSTM2L, SOX11, TPM1, RBPMS2, P4HB, CALD1, UTRN, ARF1, RGS5, TBC1D1, PKLR, RBFOX2, ATF3, COX5A, SKI, PSMD7, TRPC6, RRAD, CTTN, GNG5, TNC, INPP5A, C5orf24, RBM39, ST6GALNAC4, HSPD1, WLS, C1QTNF5, KCNMB1, TRIB2, OAT, HNRNPA2B1, CCT5, SUB1, KTN1, TPRG1L, RAP1B, HSPB1, RNH1, TXNL4A, FKBP9, DES, DNLZ, CCN1, TADA3, MYLK, SDC2, RAN, RHOB, NR2F2, BBIP1, MUSTN1, PARN, EIF1, CSRP1, MYL12A, ABCA2, POGLUT1, ST3GAL3, BTG2, KRT24, TPM2, APP, YWHAZ, MIF4GD, MDH2, TXNDC12, METTL2B, ACTA1, PDGFA, CCND1, RYK, ILF2, NAV2, NCALD, MRPL12, UBB, LINGO1, STT3A, SDC3, LHFPL6, ANXA2, LGALSL, MT-ND4, TRAPPC6A, RARRES2, COL5A2, ELN, OSBPL2, NAP1L1, COX5B, GASK1B, NCBP2, IDH2, GADD45B, DMD, EFEMP1, SPEN, MOB2, S100A11, MDH1, MAT2B, NDUFB7, ATP5MC3, DDX5, AIF1L, SSPN, DYNLT1, MICOS10, ATP2A2, GMDS, S100A6, PODXL, HK1, TUBA1A, DGKH, TGFB3, TMLHE, DYNLRB1, DUSP10, HIPK3, ELOF1, AUH, RHOJ, RAB34, CERCAM, ATP5PB, ASPN, DGKD, PMEPA1, PRDX4, EIF3F, RPS27, EIF4G2, SEC61B, COBLL1, EHD2, CNN2, RCAN2, SEMA5B, SMDT1, MYH9, HERPUD2, PPIA, RPL15, LMNA, GJC3, PSMB3, MTFR1, DAG1, CHN1, ZNHIT3, RPL11, DBNDD2, AOPEP, HINT2, PSMC2, ARL1, SRSF3, MYO9B, ZFAND5, GUCY1B1, ANKRD1, RGS3, VCL, MCL1, TOMM7, VIM, ROCK2, SNAI1, KLF6, ANXA5, PARP1, COX7C, NOP56, CASP3, MSN, MIF, ANKRD10, TAF1A, HTRA1, COMMD1, PEBP4, PHKG1, RANBP3L, FHL5, PRRG1, VDAC2, PDE3A, MCAM, SDHC, ACAT1, HSPA8, INPP4B, SNF8, DSTN, TTYH3, NEXN, YWHAQ, CDH2, ACTA2, SF3B5, H2AZ2, PTTG1IP, BAG2, NDUFB6, CNNM2, FOXC2, HAND2, SVIP, SMIM7, THBS1, CTNNB1, EOGT, MRPS21, CFL2, MAP3K5, GEM, ARID5B, CD248, KCNMA1, NDUFB8, HTR1B, ATP2B4, COL6A2, MEF2A, SLMAP, HSPA2, PPIL1, PFDN1, MICU3, SPARC, YBX1, ELOVL5, CDH11, EFNB2, PDCL3, HYOU1, RPL19, MYL6, MBNL3, FABP5, ARPC2, POLR2L, CARHSP1, SUFU, TM9SF3, PDIA6, ATP5ME, WASL, ME3, TAGLN, IFT81, TXLNA, DYNC1H1, REM1, JAG1, EPS8, KRT7, ATP6V1G1, HADH, MYL9, ROMO1, NWD1, SIAH1, PSMA5, AP2S1, DCTN3, ANKRD11, PDE5A, COL4A2, EFHD1, ZYX, PDCD6, IL33R, COMMD7, HECTD1, TOMM6, EHD3, ITGB1, DAAM2, PDLIM3, TGFB1I1, ATP5MF, SLC4A3, AIMP2, PTBP1, PLAC9, CYFIP1, MRPL54, TMED2, RPS6, PGF, HSP90AA1, EEF1A1, CNN3, MYH10, MYH15, TIMP3, PPP1CA, WDR1, GPR162, SNRPF, NDFIP1, ANGPT2, RASSF1, IPO7, SMARCC1, TPM3, RUNX1T1, SORBS2, CRIP1, NDUFB5, FBXL2, PPIB, HNRNPR, ARHGAP42, NOAZFP, MRPL9, PRKAR1A, FOXP2, PRELID1, BUD23, DNAJC3, FAM20A, RABIF, JAG2, ABCE1, RBPMS, RCN2, LEPROT, APLP2, SNX1, GNG10, NAA40, VEGFC, UQCRHL, GNLY, DLC1, RAB11FIP2, C1orf21, KCNS3, ALDOC, NUDT16L1, RHOQ, FAM3C, KDELR2, RERG, TNFRSF11B, MEF2B, ATF4, COLEC11, NME2, JUND, ZNF277, TMSB4X, TPM4, SRA1, COL4A1, KHDRBS3, COL12A1, KPNB1, IL31RA, CLTC, ZEB1, GFRA1, NDUFA10, NDUFS5, ZBTB1, NDUFS2, RPL3, SEPTIN11, PDLIM5, CXXC5, CKAP4, NHP2, RPL17, TANC1, PDGFRL, HNRNPH3, GLIPR2, PLS3, ATP1B4, TMEM43, FHL1, MAP2, MAFF, SLC35E3, MRPL16, ITGA9, TUBB2B, TIMP2, POLR2E, ACTB, NGF, BTBD6, FILIP1, UQCRFS1, MRPS31, CASK, ACOT9, ITPR1, WDFY1, FHL2, CD151, RNASEK, MAP2K5, C1QBP, RERGL, COXFA4, RAB12, HSPA5, CCT7, RNF152, PSMB1, MAPRE1, NDEL1, NET1, RPS2, CRLS1, SNRPA1, CALM1, ARPC1A, RAB11B, HSPG2, TRPV2, DBN1, ARHGEF28, ADAMTS2, CNN1, S100A1, TEAD3, EIF2S1, CSRP2, RAMP1, NANOS1, PRKAR2B, ANXA6, ACTN1, TSPAN12, RFC4, S100A10, YIPF3, PFDN2, GMPPB, TMEM258, SYNPO2, EIF3J, PSMD1, PFN2, FEZ1, GSN, NEDD9, FN1, ARHGDIA, CAVIN1, GSTM2, FGD4, IER3IP1, WBP1, PDLIM7, HOOK3, UBL5, ACTR2, CHGB, SERP1, TPP2, RELL1, LASP1, LY75

Column: 41536_2022_237_MOESM11_ESM.xlsx-Hepatic_stellate_cells-gene
Caption: For scRNAseq analysis, we performed enzymatic dissociation of 9**4**  Supplementary data 4
Genes (702): C22orf39, LMO4, MTHFS, ASAP1, TMEM263, RPN1, COL4A2, ST3GAL1, RPL12, RPL31, RPL5, SLC6A2, PMVK, MT-ND4L, SYNE1, LAMA5, ERLEC1, MT-ATP8, CST3, HADH, PFKL, LEPROT, ID3, MANF, FKBP9, RPS3A, RSPO3, LRPAP1, NT5E, TCERG1, APLP2, ANXA2, DUT, IL13RA2, HS6ST1, UGGT2, RPL29, DNAJA1, SPPL2A, HIC1, ASPH, TLCD4, TPM2, HLX, EHD3, HAND2, RDH10, LIFR, HERC2, HNRNPA3, OTUB1, ACBD3, PTGDS, GATA4, COL5A1, GAPDH, PDIA5, MYL4, HTR7, TPM1, HSD17B4, YBX1, PTPRG, ARHGDIB, YIPF5, KLF12, CDH2, FAM20C, SEMA3D, MATR3, RND3, KCTD1, PRDX4, RPL22, ROCK2, DAAM2, MT-ND5, FARP1, ETS1, OLFM1, HYOU1, RNPS1, MT-CO1, RAB2A, RGS4, P4HA1, TNC, PTH2R, TMED2, UBTD2, ATP6V1G1, ADAMTSL5, SEPTIN11, SNED1, ATOX1, HDGFL3, TCP1, COX7A2, EPHB3, RPL22L1, SOCS3, PLEKHH2, AP1S2, ITGAV, PRKAR1A, NRP1, ATP5ME, ANKRD39, RYK, SEMA6A, TCF21, ANO1, HSPG2, ARF4, SCG3, KDELR2, TOMM7, COX7C, TPST1, TTYH3, GRK5, BCHE, RPS21, RPS4Y1, RPL15, PDIA6, TIMM13, ROMO1, MYH9, FGFR2, MT-ND1, POGLUT2, ANXA6, SEMA3F, FAM20A, BMP6, RPS2, CTDSPL, ACTB, RPS19, SERP1, BTG2, STK10, THSD7A, SLC35C1, GFRA2, KTN1, ADAMTS19, RPS7, PLPP3, GPX4, PTBP1, CD81, MOB1B, SH3BGRL, RPL3, TMEM258, UBE2V1, DCN, GDF2, RCN2, RBM3, COX6C, SURF4, ARF1, KIF2A, CRLF3, PFDN5, RPN2, CHST15, TBC1D9, CBY2, PXDN, RPS23, MRPS14, PDCD2, PDIA4, CIAO3, ADAMTS2, GDI1, VIPR1, REM1, ATP6AP1, CXCL12, PDIA3, FSTL4, ILK, EVI5, EHBP1, SPARC, EEF1A1, ADAM9, ANGPTL4, EIF4EBP2, COL6A2, DKK3, OTUD6A, COMMD4, FLNB, COL14A1, IGF1R, SNAI1, HMGCLL1, RPS27, MAPK4, RPS26, ZMYND11, IDH2, ARGLU1, RPL10A, KCNJ8, HHIP, MMP2, CHL1, BRINP1, CPLANE2, AFMID, ANGPT1, SLC35E3, GSTM3, NPEPPS, IFT43, NRTN, CEP70, ZC3HAV1, RUNX1T1, RGS5, SEC61G, MRPS21, TPM3, NDFIP1, AKR1B1, PDE5A, C7, UNC5C, BMP5, PCDH18, CTSO, AK1, CTSV, COL12A1, RPS25, RAB1B, CAPZA2, RXRA, SPCS3, BCL2L10, TGFB3, PPP1R9B, SLK, TPI1, RASL12, DLC1, IER3IP1, HES1, SEC61A2, CHD7, HSPB1, CISD2, PDLIM7, RPL9, RTKN, PPFIA1, TBXA2R, RAP1B, IGFBP7, RPLP2, RFTN2, DMD, S100A11, TEAD4, PCBD2, SRSF2, DUSP26, MT-ND4, CNN3, TMEM65, ATOH8, STRBP, PRIMA1, ABCC8, RFTN1, OPTN, XKR4, H3-3B, DUSP23, CRELD1, TMEM268, CSRP1, RAB30, COMTD1, MT-ND3, RPS13, WASL, TSHZ2, CACNA2D1, RAB11FIP2, PDLIM5, QPCTL, MARCKSL1, FREM1, FRMD6, FHOD1, SDK2, ATP5MF, OAZ1, LASP1, OLFML3, NELL2, MXRA8, GLG1, MICOS10, TNFRSF21, GEM, NR2F2, PTEN, B4GALT1, DCTN3, DST, IQGAP2, SST, PPFIBP1, BCLAF1, STON1, LRAT, EDNRB, GATA5, PPIB, CA10, RALGAPA1, KHDRBS3, TIA1, PLOD1, RPS29, RPS3, TXNDC5, COL5A2, GALNT18, MAPRE2, COL4A1, PARP1, OAZ2, CD38, RPL36AL, CD200, COX6A1, FAM3C, NDUFC2, NFKBIZ, FERMT2, PIK3R1, RHOC, ADAM10, CALM2, LMAN1L, TMEM106B, ARPC5, COLEC12, P3H4, ADAMTS9, RPL32, RPL17, AP3S2, RPL37A, MRPL43, GPX3, NEFM, FZD4, ZEB2, NDUFA13, UST, EHMT1, CRIP1, VIPR2, CRISPLD1, RTN4, CDC42BPA, COL6A1, TOX3, RPL38, ITGA9, ARHGAP8, TNS1, TSPAN6, LPCAT1, CTNNB1, NALCN, PPFIBP2, DENND1A, ARHGAP42, FNDC3A, ATP5PF, MASP1, COPG1, HSP90B1, MYLK, SMO, CLIP1, C1QTNF7, TPRG1L, RPL13, ADAM23, UBR7, NRXN1, FSTL1, PIGBOS1, NICOL1, RPS28, ECRG4, HOOK3, HSPA5, P3H2, CYP1B1, EMILIN2, RPL14, RSU1, BMP4, REEP5, JAM3, SEC61B, SPECC1L, NPM1, PGRMC1, LAMB1, DENND2A, RBPMS2, MAGOH, NAPA, HVCN1, TMSB15B, SIK1, FAU, MT-ND2, RPL34, MT-ND6, PELO, TOMM6, RPS16, TRAM1L1, NBL1, ACBD7, MGLL, MYL9, KIF1A, RPS17, HNRNPR, BMP10, SEPTIN8, RPL30, ANK3, ITGB1, NAXE, CHURC1, NOTCH1, SNTA1, UBE2E2, SMAD5, FOS, TBCA, HGF, RELN, TMEM200A, COL1A1, SLC2A1, RPS15, RPL37, LRRC17, NFIB, RRBP1, RHOA, FBN1, SSR2, PLAC9, WNT9A, MGAT1, ADAMTS3, COLGALT1, FGFR3, RPS6, ZNF804A, SRA1, PTGDR, RPL27, AGRN, TNFRSF19, S100A10, TOMM22, GFRA1, TMTC3, RPS8, SLC39A9, HMGN4, DES, EIF4A2, OST4, CDK6, MYO6, RPL26L1, HK1, PLIN4, NOTCH2, SLC25A6, INPP4A, CALD1, ITPR2, ROBO2, CASK, SDC1, PLEKHA5, MT-CO2, ADAMTS12, LTBP1, NDUFA1, DHRS4, RBP5, LYPD1, CRTAP, RPS14, SEC61A1, ALDOC, CNPY3, FKBP14, ZCCHC24, ZFHX3, SULF2, NCKAP5, BMPR1B, MT-CO3, KLF6, ERP29, CDC42, SLC25A5, SEC13, NCALD, TEAD1, RPSA2, RPL35, PFN2, COLEC10, PFDN1, TGFBR3, F10, BAMBI, SIKE1, CD164L2, DHX37, PLCXD3, RAMP3, NDUFA2, VCL, CTBP1, URM1, SEMA5B, BICD2, RAI14, TMEM167A, MYH10, FZD1, ACTA2, LDHA, COL3A1, TCF7L2, ADPGK, ARHGAP18, TMEM39A, IFNGR2, ATP5MJ, RPS20, RPL39L, ANXA11, NME2, C1GALT1C1, CEBPD, SMAD6, ANXA7, RPS12, VEGFC, LPAR4, TLE5, ATP5F1D, NUCB2, ADAM12, PTK7, CKB, INPP5A, MT-CYB, DESI1, NPNT, GPC4, RWDD3, CSRNP3, SHANK2, RPL21, NTM, IL7R, FBLN5, HM13, SERPINH1, RPL23, ARHGAP17, CARMIL1, ASPHD2, WAS, LOXL2, CAVIN2, RPS11, FHL3, SFRP1, COLEC11, VIM, NDUFB7, NPY2R, CREB3L2, MYH11, SGMS1, SEPTIN9, DEGS1, RPL24, DAB1, HIPK2, RPL27A, DAG1, ITGB5, ST3GAL2, CANX, MEX3A, SYNPO2, WBP1, MT-ATP6, CLPTM1L, CITED4, TRANK1, RAB11B, DSTN, CKAP4, P4HB, GNB1, CLDND1, C5orf24, CNN2, ATF3, GNG5, UGDH, ZC3H13, NDUFV3, TLN2, PLPP1, SAV1, HNRNPA1, CTSK, ZFAND3, PMP22, CFD, GADD45A, SGPL1, RPL36, TIMMDC1, SELENBP1, WLS, PDCD6, COX14, KIF26A, ANXA5, RPL7A, NR1H4, MTUS1, STOM, PHLDB2, SEMA3A, RPL11, CALR, PTN, ENG, CMTM7, RCSD1, NEBL, DUSP7, DAP, WSB1, PLOD2, BASP1, ZNF512B, YWHAQ, NGEF, SMOC2, TTC8, EVL, TNFAIP8, PCDHGC3, VEGFA, PFDN6, SRSF6, STAU2, RPL6, PPIA, ADAMTS1, RPL35A, SHISA2, CDH4, DSP, GPR162, LUM
